Paper: PMC12089064
Source: Rummagene, which extracts columns of genes from supplementary tables. Genes are given as human symbols even where the study used another organism, and not in the table's order.

Column: Table1.xlsx-phagocytosis_regulators-Symbol
Genes (89): ACTB, ADAM10, AIFM1, ALAD, APMAP, ARHGAP45, ARID1A, ARID1B, C1GALT1, C1GALT1C1, CAB39, CD47, CHMP1A, CMAS, CMC1, COX18, COX5B, CS, DMAC1, DMAC2, ELOVL1, FDX1, FNDC10, FOXO1, GNE, GRSF1, GTPBP3, GTPBP6, HIGD2A, HMBS, HMGB1, HMGB2, LDB1, LIPT2, MECR, MS4A1, MTIF3, MTO1, NANS, NDUFA1, NDUFA8, NDUFA9, NDUFAF3, NDUFAF5, NDUFAF7, NDUFAF8, NDUFB11, NDUFB4, NDUFB6, NDUFB9, NDUFC1, NDUFS2, NDUFS6, NDUFS7, NDUFS8, NDUFV1, NFIA, NUBPL, NXT1, OTUB1, PDCD10, PDE12, POU2F2, PRKCD, PTEN, PTPRC, QPCTL, RHOH, RTN4IP1, SAMD4B, SLC25A1, SLC35A1, SLC39A9, SMARCC1, SPI1, SS18, STARD7, STK4, TACO1, TIMMDC1, TMEM38B, UBE2D3, UBE2K, UBR4, UQCC1, VPS37A, WDR1, YBEY, ZBTB7A

Column: Table1.xlsx-results_of_methylation_levels-Unnamed_1
Genes (81): ACTB, ADAM10, AIFM1, ALAD, APMAP, ARHGAP45, ARID1A, ARID1B, C1GALT1, C1GALT1C1, CAB39, CD47, CHMP1A, CMAS, CMC1, COX18, COX5B, DMAC1, DMAC2, ELOVL1, FDX1, FNDC10, FOXO1, GRSF1, GTPBP3, HMBS, HMGB1, HMGB2, LDB1, MECR, MS4A1, MTIF3, MTO1, NANS, NDUFA1, NDUFAF5, NDUFAF7, NDUFAF8, NDUFB11, NDUFB4, NDUFB6, NDUFB9, NDUFC1, NDUFS2, NDUFS6, NDUFS7, NDUFS8, NDUFV1, NFIA, NUBPL, NXT1, OTUB1, PDCD10, PDE12, POU2F2, PRKCD, PTEN, PTPRC, QPCTL, RHOH, RTN4IP1, SAMD4B, SLC25A1, SLC35A1, SLC39A9, SMARCC1, SPI1, SS18, STARD7, STK4, TACO1, TIMMDC1, TMEM38B, UBE2D3, UBE2K, UBR4, UQCC1, VPS37A, WDR1, YBEY, ZBTB7A

Column: Table1.xlsx-correlation-The_correlation_between_the_expression_of_phagocytosis_regulators_and_methylation_levels
Genes (29): ACTB, AIFM1, ALAD, ARHGAP45, ARID1A, ARID1B, C1GALT1, C1GALT1C1, CAB39, FDX1, FOXO1, HMGB1, HMGB2, LDB1, MS4A1, MTIF3, NDUFB4, NDUFS2, NFIA, NUBPL, PDE12, POU2F2, PRKCD, PTPRC, SAMD4B, SLC39A9, SPI1, YBEY, ZBTB7A

Column: Table3.xlsx-OS-symbol; Table2.xlsx-Sheet1-Supplementary_Table_2_The_correlation_between_phagocytic_regulatory_factors_and_pathways
Genes (88): ACTB, ADAM10, AIFM1, ALAD, APMAP, ARHGAP45, ARID1A, ARID1B, C1GALT1, C1GALT1C1, CAB39, CD47, CHMP1A, CMAS, CMC1, COX18, COX5B, CS, DMAC1, DMAC2, ELOVL1, FDX1, FNDC10, FOXO1, GNE, GRSF1, GTPBP3, HIGD2A, HMBS, HMGB1, HMGB2, LDB1, LIPT2, MECR, MS4A1, MTIF3, MTO1, NANS, NDUFA1, NDUFA8, NDUFA9, NDUFAF3, NDUFAF5, NDUFAF7, NDUFAF8, NDUFB11, NDUFB4, NDUFB6, NDUFB9, NDUFC1, NDUFS2, NDUFS6, NDUFS7, NDUFS8, NDUFV1, NFIA, NUBPL, NXT1, OTUB1, PDCD10, PDE12, POU2F2, PRKCD, PTEN, PTPRC, QPCTL, RHOH, RTN4IP1, SAMD4B, SLC25A1, SLC35A1, SLC39A9, SMARCC1, SPI1, SS18, STARD7, STK4, TACO1, TIMMDC1, TMEM38B, UBE2D3, UBE2K, UBR4, UQCC1, VPS37A, WDR1, YBEY, ZBTB7A

Column: Table4.xlsx-Sheet1-Unnamed_1
Genes (84): ACTB, ADAM10, AIFM1, ALAD, APMAP, ARHGAP45, ARID1A, ARID1B, C1GALT1, C1GALT1C1, CAB39, CD47, CHMP1A, CMAS, CMC1, COX18, COX5B, CS, DMAC2, ELOVL1, FDX1, FOXO1, GNE, GRSF1, GTPBP3, GTPBP6, HMBS, HMGB1, HMGB2, LDB1, LIPT2, MECR, MS4A1, MTIF3, MTO1, NANS, NDUFA1, NDUFA8, NDUFAF3, NDUFAF5, NDUFAF7, NDUFAF8, NDUFB11, NDUFB4, NDUFB6, NDUFB9, NDUFC1, NDUFS2, NDUFS6, NDUFS7, NDUFS8, NDUFV1, NFIA, NUBPL, NXT1, OTUB1, PDCD10, PDE12, POU2F2, PRKCD, PTEN, PTPRC, QPCTL, RHOH, RTN4IP1, SAMD4B, SLC25A1, SLC35A1, SLC39A9, SMARCC1, SPI1, SS18, STARD7, STK4, TACO1, TIMMDC1, TMEM38B, UBE2D3, UBE2K, UBR4, VPS37A, WDR1, YBEY, ZBTB7A

Column: Table4.xlsx-Sheet2-Unnamed_2
Genes (35): ATM, ATR, AURKB, BCL2, BRD2, BRD3, BRD4, BRD9, CDK2, CDK4, CHEK1, CHEK2, DOT1L, ESR1, EZH2, FGFR1, HDAC1, HDAC6, HDAC8, IDH1, KRAS, MCL1, MET, NAMPT, PARP1, PIM2, PLK1, PORCN, SMARCA2, SMARCA4, TERT, TOP1, USP1, USP7, WEE1

Column: Table4.xlsx-Sheet2-Unnamed_3
Genes (34): ADAM10, AIFM1, APMAP, ARHGAP45, ARID1A, ARID1B, C1GALT1, C1GALT1C1, CAB39, COX18, ELOVL1, GTPBP3, HMBS, HMGB1, HMGB2, LDB1, MS4A1, MTO1, NDUFAF8, NDUFB11, NDUFS6, NDUFS7, NUBPL, PDCD10, POU2F2, PRKCD, PTPRC, RHOH, RTN4IP1, SMARCC1, SPI1, STARD7, STK4, UBE2K
